Paper: PMC6316331
Source: Rummagene, which extracts columns of genes from supplementary tables. Genes are given as human symbols even where the study used another organism, and not in the table's order.

Column: cells-07-00248.nxml--Gene
Caption: rRNA gene expression. The primer sequences used for qPCR analysis are described in the **Table 2**  Primer sequences used for Syber Green RT-qPCR experiments18S rRNAATG9AATG9BBECLIN1LC3BNIXRPLP0SQSTM1
Genes (6): ATG9A, ATG9B, BNIP3L, MAP1LC3B, RPLP0, SQSTM1
